Paper: PMC11069138
Gene lists read by software from the paper's tables and supplementary files (Rummagene). Names were converted to human gene symbols, whatever the organism studied; row order is not kept.

Column: 13287_2024_3725_MOESM1_ESM.pdf-0-Unnamed_2
Genes (5): ALCAM, CD34, NT5E, PTPRC, THY1
